Paper: PMC11982354 (part 3 of 5)
Source: Rummagene, which extracts columns of genes from supplementary tables. Genes are given as human symbols even where the study used another organism, and not in the table's order.

Column: 41418_2024_1430_MOESM2_ESM.xlsx-Supplementary_S5-Unnamed_5
Genes (1329): A1CF, AADACL3, ABCA10, ABCA13, ABCA8, ABCC11, ABCC6, ACCSL, ACER1, ACSM4, ACTBL2, ACTL7B, ACTRT1, ACTRT2, ADAD1, ADAM21, ADAM7, ADCYAP1R1, ADIPOQ, AGBL1, AGPS, AGR2, AGR3, AHSG, AHSP, AICDA, AIM2, AKAP3, AKAP4, AKR7A3, AKT3, ALDH1A1, ALDH3B2, ALDOB, ALLC, ALPP, AMHR2, AMTN, ANKRD22, ANP32D, ANXA9, AOAH, APBA2, APCS, APOB, APOBEC1, APOBEC4, APOH, APOL4, ARHGAP28, ARL13A, ARMS2, ARSH, ASB12, ASB15, ASB5, ASCL3, ASTL, ATP10B, ATP13A4, ATP13A5, ATP2B3, ATP6V1G1, ATP6V1G3, ATP8B1, ATRX, ATXN3L, AZGP1, BATF, BBOX1, BCAS1, BCL2L14, BCL2L15, BDKRB1, BEND2, BHLHE40, BMP10, BMP15, BNIPL, BRS3, BST2, BTLA, BTNL2, BTNL3, BTNL8, C10orf120, C10orf62, C10orf71, C10orf90, C16orf78, C16orf82, C1QTNF9B, C1orf116, C1orf210, C4BPA, C4BPB, C4orf17, C4orf51, C5orf58, C6, C6orf118, C7orf33, C8B, C9orf152, C9orf57, CABP5, CACNA1E, CACNG5, CADM3, CALML5, CAMP, CAPN14, CAPN8, CAPN9, CAPZA3, CASP14, CATSPER3, CCDC91, CCL1, CCL11, CCL13, CCL16, CCL18, CCL4, CCL7, CCL8, CCNB3, CCR3, CCR5, CD163, CD1A, CD1B, CD1C, CD1E, CD200R1, CD200R1L, CD300C, CD300E, CD300LB, CD300LD, CD33, CD40LG, CD48, CD5L, CD69, CD80, CD84, CD86, CD96, CDH13, CDH26, CDH4, CDIPT, CEACAM18, CEACAM19, CEACAM20, CEACAM4, CEACAM8, CFAP107, CFHR3, CFHR5, CHRM3, CHRNA6, CIB3, CLCA1, CLCA2, CLDN16, CLDN17, CLDN4, CLDN8, CLEC12A, CLEC12B, CLEC1B, CLEC2A, CLEC4E, CLEC5A, CLEC7A, CLEC9A, CLRN3, CMA1, CMKLR2, CNGA2, CNGA4, CNPY4, CNTNAP3, CNTNAP4, COL6A6, COL8A1, COL9A1, COX7B, COX7B2, CPA3, CPXCR1, CREB5, CRP, CRTAM, CRYBG3, CRYGC, CRYGS, CSAG1, CSMD1, CSN1S1, CSNK1A1L, CST1, CST2, CST5, CST7, CT47A1, CT47B1, CTLA4, CTSE, CTXN3, CUBN, CX3CR1, CXCL17, CXCR3, CXCR6, CYP11B1, CYP11B2, CYP1A2, CYP2C19, CYP3A43, CYP4F2, CYP7A1, CYSLTR1, CYSLTR2, DAOA, DAPP1, DAZL, DBF4, DCAF4L2, DCAF8L1, DCAF8L2, DCLK3, DDI2, DDX53, DEFA4, DEFA5, DEFB115, DEFB116, DEFB118, DEFB119, DEFB121, DEFB123, DEFB125, DEFB126, DEFB129, DEFB134, DEFB135, DEFB136, DENND2D, DGKB, DGKI, DHRS2, DISC1, DLGAP2, DMBT1, DNAJC5B, DPP6, DPPA2, DPPA3, DPPA4, DPRX, DRC5, DRGX, DSPP, DTX3L, DUXA, EAF2, EDA2R, EFCAB3, EFCAB9, EHF, ELF3, ELFN1, EPGN, EPHB6, ERMN, ESR1, F11, F13A1, FAAH2, FABP1, FABP9, FAM151B, FAM163B, FAM170B, FAM177B, FAM47A, FAM47C, FAT3, FATE1, FBXO48, FCAR, FCER1A, FCGR2B, FCN1, FCRL1, FCRL2, FCRL3, FCRL4, FCRL5, FCRL6, FETUB, FFAR2, FGA, FGB, FGF16, FGF23, FGF6, FGG, FLG, FLG2, FMO3, FMR1NB, FOXP2, FOXR2, FPR1, FPR3, FSHB, FTHL17, FTMT, FUNDC2, G6PC1, GAB4, GABRA6, GABRR3, GAGE1, GAGE10, GALNTL5, GARIN3, GARIN4, GBA3, GCG, GDF2, GDPD3, GHRHR, GIP, GJA10, GJD4, GK2, GKN1, GLP2R, GLT6D1, GML, GNAT3, GNGT1, GNLY, GNRH1, GP2, GPHB5, GPLD1, GPR141, GPR142, GPR15, GPR171, GPR174, GPR65, GPX5, GPX6, GREM2, GRXCR1, GSDMC, GSTA5, GTSF1, GUCA1C, GUCY2F, GYPA, GYS2, GZMH, GZMK, HAO1, HBB, HBD, HBG1, HBG2, HEMGN, HEPACAM2, HEPH, HEPN1, HGD, HHIPL2, HHLA1, HLA-DOA, HLA-DOB, HLA-DQA2, HLA-DRA, HMCN1, HMGB4, HMGCL, HMHB1, HNF4G, HPR, HPX, HRNR, HSPB3, HTN1, HTN3, IAPP, IFI16, IFI44, IFNA14, IFNA8, IFNG, IGF2, IGFL3, IGFL4, IGLL1, IGSF11, IKZF1, IL13RA2, IL17A, IL17F, IL18, IL18R1, IL18RAP, IL20, IL21, IL22, IL22RA2, IL33, IL33R, IL5RA, IMPG2, INHBA, IQCF1, IQCF3, IRGM, ISX, ITGB6, ITIH2, ITK, ITLN1, IVL, IYD, KCNAB2, KCNJ1, KCNJ15, KCNJ16, KCNK16, KCNK18, KCNMB1, KCNQ2, KCNU1, KERA, KHDC1L, KIAA0408, KIAA1143, KIF2B, KIF4B, KIR2DL4, KIR3DL1, KIR3DL2, KIR3DL3, KIRREL3, KLK15, KLK2, KLK3, KLK5, KLKB1, KLRF1, KNG1, KPLCE, KPNA7, KPRP, KRT1, KRT13, KRT18, KRT19, KRT2, KRT23, KRT24, KRT26, KRT4, KRT6A, KRT74, KRT75, KRT76, KRT8, KRT80, KRTAP10-11, KRTAP10-8, KRTAP11-1, KRTAP12-1, KRTAP13-1, KRTAP13-2, KRTAP13-3, KRTAP13-4, KRTAP15-1, KRTAP19-2, KRTAP19-3, KRTAP19-4, KRTAP19-5, KRTAP19-6, KRTAP19-8, KRTAP2-1, KRTAP20-1, KRTAP20-2, KRTAP20-3, KRTAP20-4, KRTAP21-1, KRTAP21-2, KRTAP22-1, KRTAP22-2, KRTAP23-1, KRTAP24-1, KRTAP25-1, KRTAP26-1, KRTAP3-1, KRTAP3-3, KRTAP4-1, KRTAP4-8, KRTAP5-5, KRTAP6-2, KRTAP6-3, KRTAP7-1, KRTAP8-1, KRTAP9-9, LAIR1, LAIR2, LALBA, LAMB4, LCE1A, LCE1D, LCE2A, LCE2D, LCE3D, LCE3E, LCE4A, LCE5A, LCE6A, LCP1, LCP2, LDB2, LECT2, LELP1, LEMD1, LEUTX, LGALS13, LILRA1, LILRA2, LILRA4, LILRA5, LILRB1, LILRB2, LILRB4, LILRB5, LINGO2, LIPJ, LIPN, LMOD3, LPA, LRIT2, LRRC10, LRRC18, LRRC30, LRRC31, LRRC52, LRRC7, LRRIQ4, LRTM1, LTA, LY9, LYLDT1, LYZL4, MACC1, MAGEA1, MAGEA10, MAGEA12, MAGEA4, MAGEB1, MAGEB18, MAGEB3, MAGEB6, MAGEC1, MAGEC2, MAP3K2, MAPK13, MARCO, MAS1, MAS1L, MASP1, MAZ, MBD3L1, MBL2, MC5R, MCTP2, MEP1A, MEP1B, MEPE, MKRN3, MLANA, MMP1, MMP10, MMP13, MMP26, MMP8, MNDA, MOGAT2, MORC1, MOSPD2, MPEG1, MRGPRD, MRGPRG, MRGPRX3, MRGPRX4, MS4A2, MS4A3, MS4A6A, MUC1, MUC13, MUC15, MUC16, MUC17, MUC20, MYBPHL, MYCT1, MYH1, MYH13, MYH2, MYH4, MYH8, MYL4, MYLK4, MYO7B, MYOM2, MYOT, MYT1, MYT1L, NAA11, NAP1L2, NAT1, NDN, NEUROD6, NHERF1, NKAIN2, NLRP10, NLRP11, NLRP13, NLRP2, NLRP3, NLRP4, NLRP5, NLRP7, NLRP8, NLRP9, NOX3, NPBWR2, NPL, NPVF, NTM, NTMT2, OBP2A, OBP2B, OC90, ODAM, OLAH, OLFM4, OLR1, OPCML, OPN1LW, OR10A2, OR10A3, OR10A4, OR10A5, OR10A6, OR10A7, OR10AG1, OR10C1, OR10G4, OR10G8, OR10G9, OR10H2, OR10H4, OR10H5, OR10J1, OR10J5, OR10K2, OR10P1, OR10S1, OR10T2, OR10V1, OR10W1, OR10X1, OR10Z1, OR11A1, OR11G2, OR11H4, OR11H6, OR11L1, OR12D2, OR12D3, OR13C3, OR13C8, OR13D1, OR13F1, OR13H1, OR14A16, OR14C36, OR14I1, OR14J1, OR1A1, OR1A2, OR1B1, OR1C1, OR1D2, OR1E1, OR1E2, OR1G1, OR1J4, OR1L3, OR1M1, OR1Q1, OR1S1, OR1S2, OR2A12, OR2A2, OR2AG1, OR2AG2, OR2AK2, OR2AT4, OR2B11, OR2B3, OR2C1, OR2C3, OR2D2, OR2D3, OR2G2, OR2G3, OR2G6, OR2H1, OR2H2, OR2J2, OR2K2, OR2L3, OR2L8, OR2M2, OR2M3, OR2M4, OR2M5, OR2S2, OR2T1, OR2T10, OR2T11, OR2T33, OR2T34, OR2T4, OR2T6, OR2T8, OR2V2, OR2W1, OR2W3, OR2Y1, OR2Z1, OR3A1, OR3A2, OR3A3, OR4A15, OR4A16, OR4B1, OR4C11, OR4C15, OR4C16, OR4C6, OR4D1, OR4D10, OR4D11, OR4D2, OR4D5, OR4D6, OR4F15, OR4F5, OR4F6, OR4K1, OR4K13, OR4K17, OR4K2, OR4K5, OR4L1, OR4N5, OR4P4, OR4S2, OR4X1, OR4X2, OR51A2, OR51A7, OR51B2, OR51B4, OR51B5, OR51B6, OR51D1, OR51E1, OR51E2, OR51F1, OR51F2, OR51G1, OR51G2, OR51I1, OR51I2, OR51L1, OR51M1, OR51S1, OR51T1, OR51V1, OR52A1, OR52A5, OR52B2, OR52B4, OR52B6, OR52D1, OR52E2, OR52E4, OR52E8, OR52H1, OR52I1, OR52I2, OR52J3, OR52K1, OR52K2, OR52L1, OR52M1, OR52N1, OR52N2, OR52N5, OR52R1, OR56A1, OR56A3, OR56A4, OR56A5, OR56B1, OR56B4, OR5A1, OR5A2, OR5AC2, OR5AN1, OR5AR1, OR5AS1, OR5AU1, OR5B12, OR5B17, OR5B2, OR5B21, OR5B3, OR5D13, OR5D14, OR5D16, OR5D18, OR5H1, OR5H15, OR5H2, OR5H6, OR5I1, OR5K3, OR5K4, OR5L1, OR5L2, OR5M1, OR5M10, OR5P2, OR5P3, OR5T1, OR5T2, OR5V1, OR5W2, OR6A2, OR6C1, OR6C2, OR6C4, OR6C6, OR6C65, OR6C70, OR6C74, OR6C75, OR6F1, OR6K2, OR6K3, OR6K6, OR6M1, OR6N1, OR6N2, OR6P1, OR6Q1, OR6T1, OR6X1, OR6Y1, OR7A17, OR7A5, OR7C1, OR7C2, OR7D2, OR7D4, OR7G1, OR7G2, OR8A1, OR8B12, OR8B2, OR8B4, OR8B8, OR8D1, OR8D2, OR8H1, OR8H3, OR8J1, OR8J3, OR8K1, OR8K3, OR8K5, OR8S1, OR8U1, OR9A4, OR9G4, OR9I1, OR9Q1, OTC, OTOA, OVCH1, OVCH2, P2RY10, PACRG, PAEP, PAGE1, PAGE3, PANX3, PAPPA2, PASD1, PATE1, PATE2, PATE3, PATL2, PAX4, PCBP3, PCDH11X, PCDHB8, PCSK5, PDC, PDSS1, PDYN, PGAM4, PGAP1, PGC, PGLYRP3, PGLYRP4, PGM5, PHEX, PHOSPHO2, PI3, PIK3C2A, PIK3CB, PIP, PIWIL4, PLA2G10, PLA2G2A, PLA2G4A, PLA2G4F, PLAC1, PLAG1, PLCB4, PLCZ1, PLEKHF2, PLEKHM1, PLSCR5, PMFBP1, PMP2, PMS2, PNLIP, PNLIPRP1, PNLIPRP3, POM121L12, POTEA, POTEE, PPBP, PPEF1, PPP1R3A, PPP3R2, PRAMEF11, PRAMEF12, PRAMEF20, PRB2, PRB3, PRB4, PRDM16, PRF1, PRG2, PRG3, PRG4, PRKCA, PRKG2, PRM2, PROM2, PRR15L, PRR20E, PRRG3, PRSS1, PRSS37, PSAPL1, PSCA, PSG11, PSG8, PSG9, PTN, PTPRC, PTPRH, PTPRN2, PYHIN1, PZP, RAB24, RAB40AL, RABGGTB, RAG1, RASEF, RBM26, RBMS3, RBMXL3, RBP3, RCAN2, RCVRN, REG1A, REG1B, REG3A, REG3G, REP15, RERG, RERGL, RETNLB, RFESD, RGPD3, RGS1, RGS13, RGS18, RGSL1, RIMBP2, RIT2, RNASE10, RNASE11, RNASE12, RNASE2, RNASE3, RNF17, RNF217, RNF32, ROPN1, ROS1, RPS8, RPTN, RRN3, RS1, RTL1, RTP2, S100A12, S100A14, S100A8, S100A9, S100P, S100Z, SAGE1, SAMD3, SCEL, SCG2, SCGB1A1, SCGB1D1, SCGB1D4, SCML4, SCN10A, SCN11A, SCN3A, SCN5A, SCN7A, SDK1, SDR9C7, SEL1L2, SELENBP1, SEMA3D, SEMG1, SEMG2, SERPINA7, SERPINB10, SERPINB11, SERPINB12, SERPINB13, SERPINB2, SERPINB5, SERPINB7, SERPINI2, SFT2D3, SFTPA1, SFTPA2, SH2D1A, SIAH2, SIGLEC11, SIGLEC12, SIGLEC14, SIGLEC16, SIGLEC5, SIGLEC7, SIGLEC8, SIGLEC9, SIRPB1, SIRPB2, SIRPD, SIRPG, SLAMF7, SLC10A2, SLC10A5, SLC16A7, SLC17A2, SLC17A3, SLC17A4, SLC18A1, SLC1A6, SLC22A10, SLC22A12, SLC22A2, SLC26A1, SLC26A9, SLC28A1, SLC35F4, SLC36A2, SLC36A3, SLC39A12, SLC4A1, SLC5A12, SLC5A4, SLC5A9, SLC9A9, SLCO1A2, SLCO1B3, SLFN14, SLN, SLPI, SMC4, SMCP, SMPX, SNTG2, SNTN, SOHLH1, SPACA3, SPANXA2, SPANXN4, SPATA12, SPATA19, SPATA22, SPATS1, SPDEF, SPDYE4, SPINK5, SPINK7, SPINT4, SPP2, SPRR1A, SPRR1B, SPRR2A, SPRR2B, SPRR2D, SPRR2F, SPRR2G, SPRR3, SPRR4, SPTA1, SPZ1, SSX3, SSX7, ST8SIA6, STON1-GTF2A1L, STRA8, STS, STX19, SULT1A2, SULT1C3, SULT2A1, SVOP, SYCE1, SYCP2, SYNGR2, SYT16, TAAR2, TAAR5, TAAR6, TAAR8, TAAR9, TAF1L, TAGAP, TAL2, TAPT1, TAS2R1, TAS2R13, TAS2R60, TAS2R9, TASL, TBC1D21, TBC1D26, TBX19, TCERG1L, TCHHL1, TCN1, TDRD1, TDRD6, TECRL, TECTA, TEKT5, TEX13A, TEX15, TFDP3, TFEC, TFF1, TFF3, TGM3, THPO, THRSP, THSD7B, TIGIT, TIMD4, TINAG, TKTL1, TLR7, TLR8, TM4SF4, TMCO5A, TMEM132B, TMEM132C, TMEM132D, TMEM156, TMEM174, TMEM200A, TMEM207, TMEM225, TMEM232, TMEM8B, TMIGD1, TMPRSS11F, TNF, TNFRSF9, TNFSF18, TNFSF4, TNFSF8, TOP2B, TPH1, TPO, TPPP2, TPRX1, TPTE2, TRAT1, TRDN, TREML4, TRHDE, TRHR, TRIM40, TRIM48, TRIM55, TRIM60, TRIML2, TSHB, TSPAN18, TSPAN8, TSPYL6, TSTD1, TTC36, TTN, TUBA3C, TXK, TYR, TYRP1, UBD, UBE2D4, UBQLN3, UBQLNL, UCHL5, UCMA, UGT1A10, UGT1A6, UGT2B7, UMPS, UNC13C, UNC5D, UNC93A, USH2A, USP17L2, USP29, USP50, USP6, VAMP8, VCX, VHLL, VN1R2, VN1R4, VNN2, VPREB1, VSTM1, VTCN1, WDFY4, WFDC13, WFDC6, WSCD1, XAGE3, XAGE5, XBP1, XCL2, XDH, XIRP2, XKR3, YIPF7, ZBED2, ZBP1, ZC3H12A, ZC3H12B, ZCWPW2, ZFP57, ZFP92, ZG16B, ZIM3, ZNF100, ZNF157, ZNF217, ZNF423, ZNF436, ZNF479, ZNF484, ZNF534, ZNF536, ZNF550, ZNF679, ZNF716, ZNF732, ZNF735, ZNF80, ZNF831, ZP4, ZSCAN4, ZSCAN5A, ZSCAN5B

Column: 41418_2024_1430_MOESM2_ESM.xlsx-Supplementary_S6-Unnamed_1
Genes (2004): A2ML1, AARD, AASS, ABCA10, ABCA12, ABCA5, ABCA8, ABCB1, ABCB11, ABCC12, ABCC5, ABHD11, ABLIM3, ABRACL, ACACB, ACAN, ACKR1, ACKR3, ACKR4, ACP7, ACSL6, ACSM3, ACTA1, ACTA2, ACTC1, ACTG2, ACTL8, ACTN2, ADAM12, ADAM19, ADAM33, ADAM8, ADAMDEC1, ADAMTS14, ADAMTS18, ADAMTS20, ADAMTS5, ADAMTS6, ADAMTS9, ADAMTSL2, ADAP1, ADCY5, ADCYAP1R1, ADGB, ADGRB2, ADGRB3, ADGRD2, ADGRF4, ADGRL3, ADH1A, ADH4, ADHFE1, ADM2, ADORA2A, ADRB2, AEBP1, AFP, AGMAT, AGPAT2, AGR2, AGR3, AGT, AIM2, AJM1, AK5, AKAP19, AKAP5, AKAP6, AKR1C2, AKR1C3, ALDH2, ALDH3A1, ALDOA, ALK, ALKAL2, ALPK3, ALX4, ALYREF, AMER2, AMER3, AMMECR1, AMPD1, AMTN, AMY2B, AMZ1, ANGPT4, ANGPTL4, ANGPTL6, ANGPTL7, ANKK1, ANKRD1, ANKRD22, ANKRD29, ANKRD30B, ANKRD34B, ANKRD40CL, ANKRD53, ANKRD65, ANLN, ANO7, ANXA1, ANXA9, AP1M2, APCDD1, APCDD1L, APLP1, APOBEC3A, APOBEC3B, APOBEC4, APOC1, APOC2, APOO, AQP1, AQP4, ARC, ARHGAP11A, ARHGAP20, ARHGAP39, ARHGEF28, ARHGEF39, ARID5A, ARL11, ARL14, ARL4A, ARMC3, ARRDC3, ARSI, ART5, ARTN, ARX, ASB16, ASCL1, ASCL2, ASF1B, ASIC2, ASPHD1, ASPM, ASPN, ASTL, ASTN1, ASXL3, ATAD2, ATAD3A, ATF3, ATG9B, ATOH8, ATP13A4, ATP13A5, ATP1A3, ATP1B2, ATP2A3, ATP2B3, AUNIP, AURKA, AURKB, AVPR2, AXDND1, B3GALT1, B3GNT4, B4GALNT1, B4GALNT2, B4GALNT3, B4GALNT4, BACH2, BANK1, BASP1, BBOX1, BCAS1, BCAS4, BCL2A1, BCL3, BGN, BHLHE41, BICDL1, BIRC5, BLM, BMP5, BMP8A, BMP8B, BMPR1B, BNC1, BOC, BOLA2B, BPIFB1, BRCA1, BRCA2, BRI3BP, BRINP1, BRINP2, BRINP3, BRIP1, BRSK2, BST2, BTNL9, BUB1, BUB1B, C10orf67, C10orf90, C10orf95, C11orf91, C11orf96, C1QTNF9, C20orf203, C21orf58, C2CD4A, C3orf80, C4BPA, C4orf50, C4orf54, C5AR2, C5orf46, C6orf118, C6orf141, C8orf88, CA12, CA3, CA4, CA9, CABP1, CABP7, CACHD1, CACNA1B, CACNA1D, CACNA1E, CACNA1H, CACNA1I, CACNG1, CACNG4, CACNG6, CADM3, CADPS, CALB2, CALHM6, CALR, CAMK2A, CAMK2N2, CAMKV, CAMP, CANT1, CAPN11, CAPN13, CAPN9, CAPSL, CAPZA3, CARTPT, CASP14, CATSPER1, CAV2, CAVIN2, CAVIN4, CBARP, CBLN2, CBS, CBX2, CBX4, CBX7, CCDC137, CCDC150, CCDC158, CCDC166, CCDC167, CCDC178, CCDC185, CCDC38, CCDC73, CCDC78, CCDC8, CCDC80, CCDC87, CCL11, CCL13, CCL17, CCL19, CCL2, CCL28, CCN4, CCN5, CCNA2, CCNB1, CCNB2, CCND1, CCNE1, CCNE2, CCNF, CCNO, CCNP, CCR4, CCR7, CCR8, CD164L2, CD177, CD1A, CD300LF, CD300LG, CD36, CD80, CDC20, CDC20B, CDC25A, CDC25C, CDC45, CDC6, CDC7, CDCA2, CDCA3, CDCA5, CDCA8, CDH11, CDH12, CDH18, CDH2, CDH23, CDH7, CDHR4, CDK1, CDKL2, CDKN1C, CDKN2A, CDKN3, CDT1, CEACAM5, CEACAM6, CEACAM7, CEBPA, CELF3, CELF4, CELSR1, CELSR3, CEMIP, CENPA, CENPE, CENPF, CENPI, CENPK, CENPL, CENPM, CENPN, CENPU, CENPX, CEP55, CEP68, CEP85, CER1, CERKL, CERS6, CETP, CFAP157, CFAP20DC, CFAP221, CFAP45, CFAP47, CFAP57, CFAP61, CFAP65, CFAP74, CFAP92, CFAP99, CFB, CFI, CFL1, CGB7, CHAC1, CHD5, CHEK1, CHL1, CHRD, CHRNA1, CHRNA4, CHRNA5, CHRNA6, CHRNB4, CHST1, CHST11, CHST3, CHST6, CHST8, CHST9, CIB3, CIBAR2, CILP2, CIMIP5, CIROZ, CIT, CITED1, CKAP2, CKAP2L, CKMT1A, CKMT1B, CKMT2, CKS2, CLCA4, CLCN1, CLDN10, CLDN11, CLDN19, CLDN5, CLDN8, CLDN9, CLEC3A, CLEC3B, CLEC4C, CLEC5A, CLEC6A, CLEC7A, CLGN, CLIC3, CLIC6, CLIP4, CLPSL1, CLPSL2, CLSPN, CMPK2, CMTM5, CNIH2, CNN1, CNR2, CNTN5, CNTN6, CNTNAP2, CNTNAP3, CNTNAP3B, COCH, COL10A1, COL11A1, COL12A1, COL17A1, COL1A1, COL1A2, COL20A1, COL22A1, COL24A1, COL25A1, COL3A1, COL4A3, COL4A6, COL5A1, COL5A2, COL6A5, COL8A1, COMP, CORIN, CORO2A, CORO2B, CORO6, COX6C, CPA1, CPA6, CPAMD8, CPB1, CPLX2, CPM, CPN2, CPNE7, CPS1, CR1L, CR2, CRABP2, CRACD, CREB3L1, CREB3L4, CRHR2, CRIM1, CRIP1, CRISP3, CROCC2, CRYAB, CRYBG2, CSMD2, CSMD3, CSN1S1, CSRNP3, CSRP1, CST1, CST2, CT83, CTHRC1, CTLA4, CTNNA2, CTPS1, CTSD, CTTNBP2, CTXN1, CUBN, CWH43, CX3CL1, CX3CR1, CXCL10, CXCL11, CXCL13, CXCL2, CXCL9, CXCR4, CXCR5, CYB561, CYP39A1, CYP4F8, CYP4Z1, CYYR1, DACT2, DBNDD1, DCDC2, DCSTAMP, DCT, DCTPP1, DDIAS, DDX39A, DEGS2, DEPDC1, DEPDC1B, DES, DHRS2, DHRS9, DHTKD1, DIAPH3, DIO1, DISP3, DIXDC1, DKK1, DKK3, DLGAP5, DLK2, DLX3, DLX4, DLX5, DMBX1, DMD, DMRTC2, DNA2, DNAAF3, DNAH11, DNAH3, DNAJC1, DNAJC22, DNAJC5B, DNMT3B, DOK7, DOP1B, DPEP1, DPP3, DPYSL5, DQX1, DRC10, DRC7, DRP2, DSC1, DSCC1, DSPP, DST, DTL, DUSP1, DUSP6, DYDC2, E2F1, E2F2, E2F5, E2F7, E2F8, EBP, ECM1, ECRG4, ECT2, EDAR, EDN2, EDN3, EEF1A2, EFEMP1, EFNA2, EFNA3, EFNB3, EFR3B, EGF, EGFL6, EGFLAM, EGFR, EGLN3, EGR1, EGR2, EGR3, EIF3L, EIF4E1B, EIF4EBP1, ELAVL2, ELF5, ELFN2, ELL3, ELOVL2, ELOVL3, EME1, EMILIN3, EML5, EMX1, EN1, EN2, ENDOU, ENKUR, ENPP6, ENTHD1, EOGT, EOMES, EPHA10, EPHA8, EPHB1, EPHB2, EPN3, EPSTI1, EPYC, EQTN, ERBB2, ERCC6L, ERFE, ERMN, ERP27, ERVV-1, ERVV-2, ESCO2, ESM1, ESPL1, ESPN, ESR1, ESRP1, ETNK2, ETV1, ETV3L, ETV5, ETV7, EVPL, EXO1, EYS, EZH2, EZHIP, F12, F13A1, F2RL2, F7, FABP6, FADS2, FADS6, FAM110D, FAM111B, FAM131C, FAM135B, FAM13A, FAM13C, FAM162B, FAM163A, FAM171A2, FAM216B, FAM228A, FAM3D, FANCA, FANCI, FAP, FAT2, FAXDC2, FBLN2, FBN2, FBXO32, FBXO43, FBXO6, FCGR1A, FCGR3A, FCMR, FCRL3, FCRL4, FCRLA, FEN1, FER1L6, FEZF2, FGD3, FGF1, FGF17, FGF2, FGF5, FGFR3, FGFR4, FHOD3, FIBCD1, FILIP1L, FLAD1, FMO2, FN1, FNDC1, FNDC10, FNDC11, FOLR2, FOS, FOSB, FOXA1, FOXD2, FOXD3, FOXH1, FOXI2, FOXJ1, FOXM1, FOXN4, FOXO4, FOXO6, FOXP3, FOXS1, FREM1, FREM2, FRMPD2, FRMPD3, FRRS1L, FSCB, FSCN3, FSD1, FSIP1, FSTL1, FUT2, FUT3, FXYD1, FXYD2, FZD2, FZD7, GABBR2, GABRA3, GABRA4, GABRA5, GABRD, GAD1, GAL, GAL3ST1, GAL3ST2, GAPT, GAS2, GAS2L3, GATA4, GATA5, GBP5, GBX2, GCM1, GCNT3, GCNT4, GDA, GDF15, GDPD2, GFAP, GFUS, GGCT, GGH, GGTA1, GINS1, GINS2, GINS4, GIPC1, GIPC2, GJA3, GJB2, GJB6, GLDC, GLP2R, GLT1D1, GLYATL1, GNAL, GNG4, GNG7, GOLGA8A, GOLGA8M, GOLT1A, GPC4, GPM6B, GPR137C, GPR139, GPR141, GPR146, GPR158, GPR160, GPR19, GPR26, GPR37L1, GPR68, GPRASP1, GPRASP2, GPRC5A, GPRC5B, GPRIN1, GRAMD2B, GRB14, GRB7, GREB1L, GRHL3, GRIA2, GRIA4, GRIK1, GRIN2C, GRIN2D, GRIN3B, GRM4, GRM5, GRM8, GRPR, GSDMC, GSTM2, GSTM5, GTSE1, GYG2, GZMA, GZMB, GZMK, H1-1, H1-5, H1-6, H2AC11, H2AC13, H2AC21, H2AC7, H2AJ, H2AP, H2AX, H2BC11, H2BC12, H2BC13, H2BC15, H2BC18, H2BC4, H2BC5, H3C12, H3C14, H3C15, H4C11, HAGHL, HAP1, HAPLN1, HAS1, HASPIN, HCAR3, HCN2, HCN4, HCRTR1, HEPACAM, HES2, HES6, HFM1, HGH1, HHATL, HHIP, HHIPL2, HIF3A, HJURP, HLA-DQA2, HLF, HMCN2, HMGA1, HMGA2, HMGB3, HMMR, HMSD, HMX1, HOPX, HORMAD1, HOXA11, HOXA2, HOXA3, HOXA4, HOXA5, HOXA6, HOXA7, HOXA9, HOXB13, HOXB2, HOXB5, HOXB6, HOXB9, HOXC10, HOXC11, HOXC12, HOXC13, HPDL, HPSE2, HRH3, HS3ST3A1, HS3ST4, HS3ST5, HS3ST6, HS6ST3, HSD11B1, HSD17B13, HSD17B6, HSH2D, HSPA6, HSPB2, HTR1D, HYLS1, IBSP, ICOS, ID4, IDH2, IDO1, IDO2, IER5L, IFI27, IFI6, IFIT1, IFIT2, IFITM1, IFNE, IFNG, IGF2BP1, IGF2BP3, IGFBP1, IGFBPL1, IGFL1, IGFN1, IGSF10, IGSF9, IL11RA, IL12B, IL12RB2, IL13, IL17B, IL17RD, IL17REL, IL19, IL1RAPL2, IL20, IL21R, IL24, IL31RA, IL33, IL34, IL36RN, IL4I1, INA, INAVA, INHBA, INPP1, INSM1, INSYN1, INSYN2A, INSYN2B, INTS6L, IQANK1, IQCN, IQGAP3, IRX1, ISG15, ISL2, ISM1, ITGA7, ITIH5, ITM2A, ITPRIPL1, IVL, IYD, JAKMIP1, JAM2, JAM3, JPH1, JPH3, JPT1, JPT2, JUN, KANK1, KANK3, KAZALD1, KCNA6, KCNC4, KCNE4, KCNF1, KCNG1, KCNG3, KCNH1, KCNH2, KCNH6, KCNH8, KCNJ10, KCNJ2, KCNJ3, KCNJ6, KCNK1, KCNK15, KCNK6, KCNK9, KCNMB1, KCNMB2, KCNQ3, KCNQ5, KCTD14, KCTD16, KCTD4, KDELR3, KIAA0319, KIF11, KIF14, KIF15, KIF18A, KIF18B, KIF1A, KIF20A, KIF23, KIF24, KIF26B, KIF2C, KIF4A, KIFC1, KIFC2, KISS1R, KIT, KLF15, KLHDC7B, KLHDC9, KLHL13, KLHL29, KLHL30, KLHL35, KLHL38, KLHL4, KLK4, KLRG2, KMO, KNL1, KNSTRN, KNTC1, KPNA2, KPNA7, KREMEN2, KRT14, KRT15, KRT16, KRT18, KRT19, KRT5, KRT73, KRT75, KRT8, KRTAP5-8, KRTAP5-9, KY, LAGE3, LAMA1, LAMA3, LAMB3, LAMC2, LAMC3, LAMP3, LAMP5, LAMTOR2, LAPTM4B, LBX2, LCA5, LCN10, LCN6, LCT, LCTL, LDLRAD1, LGI4, LGR4, LGR6, LHFPL5, LHX2, LHX8, LHX9, LIFR, LIMS2, LIN28A, LINGO1, LIPJ, LMNB1, LMNB2, LMO3, LMOD1, LMX1A, LONRF3, LOXL1, LOXL4, LPCAT1, LPCAT2, LRFN2, LRFN4, LRFN5, LRG1, LRP4, LRP8, LRRC10B, LRRC15, LRRC31, LRRC3B, LRRC45, LRRC46, LRRC59, LRRC73, LRRN2, LRRTM2, LRTM2, LTB, LTBP4, LURAP1, LUZP2, LY6H, LYPD1, LYPD3, LYPLA1, LYZ, MAB21L1, MAB21L4, MAFA, MAFF, MAGEA4, MAGEC1, MAL2, MAMDC2, MAML2, MANEAL, MAOA, MAP2K6, MAP3K19, MAPK15, MAPK8IP2, MAPKAPK2, MARCHF10, MARCO, MASP2, MAST1, MATN2, MATN3, MAZ, MB, MCEMP1, MCHR1, MCIDAS, MCM10, MCM2, MCM4, MDGA2, MDK, ME1, MEDAG, MELK, MESP2, MET, METTL24, MEX3A, MFAP2, MFAP5, MFSD2A, MGAM2, MGAT5B, MICAL2, MICB, MICU3, MIEN1, MINAR1, MISP, MKI67, MKRN3, MKX, MLLT11, MMD, MME, MMEL1, MMP1, MMP10, MMP11, MMP13, MMP14, MMP25, MMP3, MMP9, MND1, MNX1, MOB3B, MOCS1, MORN3, MOXD1, MPPED2, MRAP2, MRGPRX3, MROH6, MRPL12, MRPL13, MS4A1, MS4A14, MS4A15, MS4A4A, MS4A8, MT1M, MT1X, MTFR2, MTHFD2, MUC1, MUC19, MUC2, MUC5AC, MUC5B, MX1, MXRA5, MYBL1, MYBL2, MYCN, MYH1, MYH11, MYH6, MYLK, MYLK2, MYO16, MYO18B, MYO1H, MYO3B, MYOM1, MYOM3, MYRFL, MYT1, N4BP2L1, N4BP3, NAALADL1, NACAD, NACC1, NANS, NAP1L2, NAT1, NAT2, NAV2, NAXE, NBPF4, NBPF6, NCALD, NCAPG, NCAPH, NCCRP1, NCR3LG1, NDC80, NDRG2, NDST4, NECAB3, NEIL3, NEK2, NELL1, NELL2, NEU4, NEURL1, NFE2, NFE2L3, NFIB, NGFR, NIBAN3, NIPAL4, NKAIN1, NKAPL, NKX2-2, NKX3-2, NKX6-1, NLGN4X, NLRP12, NME1, NME8, NMU, NNAT, NOD2, NOTCH4, NPHS1, NPM2, NPNT, NPR3, NPTX2, NPW, NPY1R, NR3C2, NR4A1, NRCAM, NRG1, NRG2, NRSN2, NSG1, NSG2, NT5DC4, NTF4, NTNG1, NTRK2, NTRK3, NUAK2, NUF2, NUP210, NXPH1, NXPH4, NYAP1, OAS1, OAS2, OAS3, OASL, OAZ3, OGDHL, OIP5, OLFML2B, OLR1, ONECUT1, ONECUT2, OPRD1, OPRK1, OPRPN, OR2B6, OR2L13, OR2L2, OR2L3, OR51E1, OR52E6, OR52E8, OR5P2, OR5P3, OR7C1, OR9A2, ORC1, ORC6, ORM1, ORM2, OSCAR, OSM, OTOR, OTUB2, OTX1, OVCH1, OVCH2, OXTR, P2RX2, P2RX5, P2RY10, P2RY6, P3H2, P4HA3, PACRG, PACSIN1, PADI1, PADI3, PAFAH1B3, PAH, PAK3, PAK5, PALMD, PAMR1, PAQR4, PARD6B, PARP9, PARPBP, PAX5, PAX6, PAX7, PAX9, PBK, PCARE, PCDH17, PCDH9, PCDHB15, PCDHGA2, PCLAF, PCNA, PCSK1, PCSK1N, PCSK2, PCSK9, PDE1C, PDE2A, PDE3B, PDGFA, PDGFD, PDK4, PDLIM4, PEAR1, PELI2, PER1, PERM1, PFKFB1, PGAP3, PGAP4, PGAP6, PGBD5, PGLYRP2, PGLYRP4, PGP, PHYHIP, PIF1, PIGR, PIK3C2G, PIK3R1, PIMREG, PINLYP, PIP5K1B, PITX1, PIWIL2, PIWIL4, PKDCC, PKMYT1, PLA2G10, PLA2G2A, PLA2G2D, PLA2G2F, PLA2G4D, PLA2G4F, PLA2R1, PLAAT2, PLAC1, PLAU, PLAUR, PLCH2, PLCZ1, PLD5, PLEKHD1, PLEKHF2, PLEKHG7, PLEKHH2, PLK1, PLK4, PLPP4, PLPPR1, PLSCR4, PLXNA3, PNCK, PNMA8B, PNMT, POC1A, PODXL2, POLE2, POLQ, POLR3K, POSTN, POTEC, POTEJ, POU3F2, POU4F1, POU6F1, PPEF1, PPFIA3, PPFIA4, PPM1E, PPM1J, PPP1R14A, PPP1R14B, PPP1R1A, PPP1R1C, PPP2R2B, PPP2R2C, PRAME, PRB3, PRC1, PRCD, PRDM5, PREX1, PRG2, PRG4, PRKN, PRMT8, PROC, PROS1, PRR11, PRR15, PRR36, PRR7, PRRT3, PRRT4, PRSS1, PRX, PRXL2A, PSCA, PSD2, PSENEN, PSG9, PSMD3, PSPH, PTCH1, PTCHD1, PTCRA, PTGDR2, PTGIS, PTK6, PTN, PTPN14, PTPRN, PTPRN2, PTPRZ1, PTTG1, PVALB, PXDNL, PYCARD, PYCR1, PYCR3, PYDC1, PYGM, PYROXD2, QPRT, RAB26, RAB31, RAB33A, RAB3A, RAB5IF, RACGAP1, RAD51, RAD51AP1, RAD54B, RAD54L, RAET1L, RAMP1, RAPGEF3, RAPGEFL1, RARA, RASGRF1, RASGRP1, RASIP1, RASL10A, RASL11B, RASSF6, RBM24, RBMS3, RCN3, RCOR2, RD3, RECQL4, RELL2, RELN, RELT, RET, RFC4, RGCC, RGMA, RGN, RGS19, RGS2, RGS4, RGS6, RGS7, RGS9BP, RHBDL2, RHBG, RHOJ, RHOU, RHPN1, RIBC2, RIC3, RIIAD1, RIMKLA, RIMS2, RIMS4, RIPPLY3, RMI1, RMI2, RNASE1, RNASE10, RNASE2, RNASE7, RNASEH2A, RND1, RNF150, RNF180, RNF186, RNF223, RNF224, RNF39, RNFT2, ROBO2, ROBO3, ROPN1L, ROS1, RPL39L, RPP25, RRM2, RRS1, RSAD2, RSPO1, RTBDN, RTKN2, RTN4R, RUFY4, RUMY1, RUMY2, RUMY4, RUNDC3B, RUNX2, RUSC1, RXFP1, RXFP3, S100A11, S100A14, S100A16, S100A7, S100A7A, S100A8, S100A9, S100B, S100P, SAA1, SAC3D1, SACK1A, SACK1D, SACK1H, SACS, SAG, SALL4, SAMD1, SAMD11, SAMD14, SAMD5, SAPCD2, SBK1, SBSN, SCARA5, SCD, SCG2, SCGB3A1, SCN1A, SCN2A, SCN2B, SCN3A, SCN4A, SCN4B, SCN5A, SCUBE2, SCUBE3, SDC1, SDR16C5, SDS, SDSL, SECTM1, SELE, SELL, SEMA3G, SEMA5A, SEMA6D, SEMA7A, SEPHS2, SERPINA6, SERPINB3, SERPINB4, SEZ6, SEZ6L, SFRP1, SGCG, SGCZ, SGO1, SH2B2, SH3BGRL2, SH3GL2, SH3RF2, SH3TC2, SHANK3, SHCBP1, SHH, SHISAL1, SHISAL2A, SIAH2, SIM1, SIM2, SIRPG, SIX2, SIX4, SKA3, SLAMF8, SLC10A6, SLC11A1, SLC12A3, SLC12A5, SLC13A2, SLC15A1, SLC16A11, SLC16A12, SLC16A3, SLC16A6, SLC17A9, SLC19A3, SLC1A1, SLC1A3, SLC1A6, SLC20A1, SLC23A1, SLC24A2, SLC24A4, SLC25A27, SLC26A9, SLC27A2, SLC27A4, SLC27A6, SLC28A3, SLC29A3, SLC29A4, SLC2A1, SLC2A10, SLC2A14, SLC2A4, SLC2A6, SLC30A8, SLC34A3, SLC35A2, SLC35F2, SLC35F3, SLC38A5, SLC39A11, SLC39A4, SLC44A4, SLC4A8, SLC50A1, SLC52A2, SLC52A3, SLC5A1, SLC5A12, SLC5A8, SLC6A11, SLC6A17, SLC6A4, SLC7A11, SLC7A5, SLC8A2, SLCO1A2, SLCO5A1, SLITRK1, SLITRK2, SLN, SMC1B, SMC4, SMIM10L2A, SMIM10L2B, SMKR1, SNCA, SNTN, SOBP, SORBS1, SORD, SOWAHA, SOWAHD, SOX10, SOX11, SOX2, SPAG1, SPAG5, SPAG6, SPATA12, SPATA9, SPC24, SPC25, SPIB, SPOCD1, SPOCK3, SPP1, SPRY2, SPTA1, SPTSSB, SQLE, SRMS, SRPK3, SRPX, SSTR1, SSTR2, ST18, ST3GAL4, ST8SIA2, ST8SIA5, STAB2, STAC2, STAP1, STARD10, STARD3, STAT1, STAT5A, STIL, STMN1, STMND1, STOX2, STRIP2, STS, STX11, STX19, STX1A, STXBP5L, SULF1, SULF2, SULT1C4, SULT4A1, SUSD3, SYCE3, SYCP2, SYN1, SYN2, SYNDIG1, SYNGR2, SYNGR3, SYNM, SYNPO2, SYP, SYT1, SYT10, SYT13, SYT14, SYT17, SYT5, TAC1, TACC3, TAF7L, TAGLN, TANC2, TAP1, TBC1D30, TBC1D31, TBX1, TBX20, TCAP, TCEAL2, TCEAL5, TCEAL6, TCEAL7, TCF24, TCIRG1, TCP11L2, TDO2, TEAD4, TEDC2, TEKT4, TENM1, TENM2, TERT, TESC, TESMIN, TEX15, TF, TFF1, TFF3, TFPI, TFR2, TFRC, TG, TGFBR3, THBS2, THPO, THRB, THSD1, THSD7B, TICRR, TIFAB, TIGD3, TIGIT, TIMELESS, TINAGL1, TINCR, TK1, TLCD1, TLCD3B, TLL2, TLX1, TMEM132A, TMEM132E, TMEM145, TMEM151A, TMEM171, TMEM178A, TMEM179, TMEM184A, TMEM213, TMEM215, TMEM220, TMEM239, TMEM244, TMEM255A, TMEM270, TMEM45A, TMEM52B, TMEM54, TMEM63C, TMEM92, TMIGD3, TMPRSS2, TMPRSS4, TMTC1, TNFRSF10D, TNFRSF12A, TNFRSF18, TNFRSF9, TNFSF13B, TNFSF4, TNIP3, TNNI3, TNNT1, TNR, TNS4, TNXB, TONSL, TOP2A, TP53AIP1, TP63, TPBGL, TPD52, TPH2, TPM3, TPO, TPPP3, TPRN, TPX2, TRABD2B, TRAT1, TREM1, TREX2, TRH, TRHDE, TRIB3, TRIM2, TRIM29, TRIM46, TRIM59, TRIM61, TRIML2, TRIP13, TRMT9B, TROAP, TRPA1, TRPC6, TRPM2, TRPM3, TRPM5, TRPM8, TSACC, TSHZ2, TSLP, TSPAN1, TSPAN13, TSPAN19, TTBK1, TTC16, TTC28, TTK, TTLL12, TTYH3, TUBA1C, TUBA3D, TUBA3E, TUBB3, TUBB4A, TUBG1, TUFT1, TULP2, TWIST1, TYMP, TYMS, TYRP1, UBE2C, UBE2S, UBE2T, UGCG, UGT1A6, UGT3A2, ULBP1, ULBP2, UMODL1, UNC13A, UNC13C, UNC5A, UNC5B, USH1G, USHBP1, USP18, USP44, USP6, UTS2, VAT1L, VAX1, VCAN, VEGFD, VGF, VIT, VSIG4, VSTM2A, VSTM2L, VWA3A, VWA5B2, WDHD1, WDR62, WDR86, WIF1, WLS, WNT7B, WNT8A, WSCD2, WT1, XDH, XG, XIRP1, XKR7, XRCC2, ZAN, ZBBX, ZBED2, ZBTB16, ZBTB32, ZC3H12B, ZDHHC15, ZFP42, ZFPM2, ZIC1, ZIC2, ZIC4, ZIC5, ZMYND10, ZNF280A, ZNF367, ZNF467, ZNF483, ZNF552, ZNF560, ZNF662, ZNF677, ZNF695, ZNF724, ZNF726, ZNF727, ZNF729, ZNF730, ZNF804B, ZPBP, ZSCAN23, ZWINT, ZYG11A
